Paper: PMC10308639
Source: Rummagene, which extracts columns of genes from supplementary tables. Genes are given as human symbols even where the study used another organism, and not in the table's order.

Column: 12951_2023_1959_MOESM12_ESM.xlsx-Sheet1-Co-up-regulated_Proteins; 12951_2023_1959_MOESM12_ESM.xlsx-Sheet1-Unnamed_5
Caption: Table S5. The co-differentially expressed proteins in ZIF-DHA-treated cells
Genes (18): AIF1L, ARMH3, ASPM, GALNT16, GNG10, H1-2, HBA1, KANSL3, MUC15, PARVB, PLA2G2D, RICTOR, RNF31, ROMO1, SLC9B2, THBS1, UBE2G2, ZBTB40

Column: 12951_2023_1959_MOESM10_ESM.xlsx-Sheet1-Name
Caption: Table S3. The differentially expressed proteins in ZIF-DHA-treated A2780 cells
Genes (240): ABCA5, ABHD17A, ABHD5, ACAD10, ACTN3, ADCK5, AFG1L, AGFG2, AIF1L, AKT2, ALAD, ANAPC13, ANGEL1, ANGPTL4, APBB1, APOC3, ARHGAP5, ARL14EP, ARMH3, ASPM, ATP5IF1, AXIN1, BAD, BBS4, BCAM, BIRC5, BRMS1, C19orf53, C2CD2, C5, CALHM4, CCN1, CCNYL1, CDCA3, CEP120, CHST11, CISD3, COX10, COX7C, CSNK1G2, CTTNBP2NL, CYTH3, DCUN1D4, DEF8, DENND6A, DFFB, DHRS4, DHRSX, DNAJC5, DPH3, DPY30, DTL, DYNC2I1, ELF2, ELOA, ELOF1, ELP2, EME1, EMP3, ENTPD5, EPC2, ESRRA, F13A1, F5, FADD, FADS3, FAM193A, FANCG, FBXL6, FGG, FIGN, FMC1, FN1, FOXN3, FZD7, GALNT16, GALT, GDPGP1, GNG10, GON7, GORAB, GPRIN1, GRB10, GRB7, GRM1, GSTM4, H1-0, H1-2, H1-4, H1-5, H2AC4, H2AX, HAUS1, HAUS3, HBA1, HBD, HDDC3, HERC5, HGFAC, HS6ST2, HSBP1, ID1, ID3, IFI27L2, IFT122, IGSF3, INPP5B, JADE1, KANSL3, KIF13B, KLF13, KLF16, KLHL26, KLHL5, KMT5A, KRT1, KRT10, KRT14, KRT16, KRT5, KRT6B, KRT9, LAMTOR5, LARP6, LEPROT, LPAR1, LTBP4, MAFF, MAPT, MBD1, MBOAT2, MED21, MED26, METAP1D, METTL18, MFAP3L, MIER3, MMS22L, MPV17, MUC15, MYH2, MYH8, NDRG2, NFIL3, NOTCH3, NRSN2, NTHL1, NUP210L, OPA3, ORC6, ORMDL3, PANK2, PARVB, PATZ1, PBX2, PCDHA7, PCLAF, PDCD7, PDCL, PHYHD1, PLA2G2D, PLD6, PLEKHN1, POLR2L, PPP1R37, PROS1, PSMB6, PTMA, PTMS, PTPDC1, RAB3B, RABEPK, RAD51D, RFXANK, RICTOR, RIMOC1, RMND5B, RNF31, ROMO1, RPP14, SARAF, SEMA4B, SERPINB7, SHROOM1, SLC25A23, SLC25A38, SLC30A1, SLC33A2, SLC35F6, SLC41A2, SLC9B2, SMYD5, SNRNP48, SNX24, SPC25, SSNA1, SYNJ1, SYPL2, TANK, TBC1D12, TEPSIN, TF, TFDP2, THAP4, THBS1, TIMM8A, TIMP3, TM2D1, TMEM109, TMEM141, TNFAIP3, TNFAIP8, TOMM5, TOP3B, TP53RK, TSPAN9, TSR2, TUFT1, TUT4, TWNK, UBE2D3, UBE2G2, UMAD1, URM1, USP12, USP4, WDR54, WRAP73, XTBD1, ZBTB40, ZFYVE1, ZKSCAN8, ZNF195, ZNF358, ZNF420, ZNF580, ZNF664, ZNF724, ZSCAN18, ZYG11B

Column: 12951_2023_1959_MOESM11_ESM.xlsx-Sheet1-Name
Caption: Table S4. The differentially expressed proteins in ZIF-DHA-treated SKOV3 cells
Genes (639): AARSD1, ABCB1, ABHD11, ABHD14B, ABL1, ABRACL, ACAT2, ACOT13, ACSF2, ACSS1, ADARB1, ADGRG1, ADI1, AIF1L, AKT2, ANKEF1, ANKRD11, ANO8, ANXA5, AP3M2, AP5B1, AP5Z1, APOC3, APOL2, APRT, ARFGAP2, ARFRP1, ARHGAP1, ARHGAP35, ARHGAP5, ARHGDIA, ARHGEF18, ARL1, ARL13B, ARL2, ARL6IP5, ARL8A, ARMH3, ARPC5L, ASCC3, ASPM, ATAD1, ATAD2, ATG16L1, ATG4A, ATM, ATOX1, ATP5F1B, ATP5PF, ATP6V1G1, ATP7A, ATP8A1, ATP8B2, ATP9A, AURKA, B2M, B3GALT6, BAG2, BCL7C, BID, BNIP1, BOLA3, BPNT1, BRMS1, BTBD9, BUD31, C12orf57, C1orf50, C9orf72, CAB39, CACYBP, CALCRL, CBX2, CBX8, CC2D1B, CCDC124, CCDC134, CCDC93, CCNB1, CCNL2, CCNT2, CCR1, CCT6A, CDAN1, CDC25C, CDC42EP4, CDCA2, CEP20, CERS1, CETN2, CHAC2, CHCHD5, CHD9, CHSY1, CISD1, CIZ1, CKM, CLASRP, CLCN5, CLNS1A, CLP1, CLPP, CLTA, CNEP1R1, CNIH4, CNOT8, CORO1A, COX14, COX20, COX7C, CRBN, CRELD2, CRK, CRKL, CSGALNACT2, CSTB, CSTF1, CTDSPL, CTSV, CUTA, CWF19L1, DBNL, DCTN2, DCUN1D1, DDI2, DDT, DDX19B, DDX31, DDX55, DEK, DGKE, DHRS4, DHX35, DNAAF10, DNAJC9, DNMT3A, DOCK6, DPH1, DPYSL2, DR1, DSCC1, DSE, DSG2, DUSP3, DZIP3, ECSIT, ECT2, EDC3, EDF1, EFR3A, EIF1, EIF1AX, EIF1B, EIF2B2, EIF3F, EIF4ENIF1, ELAVL1, ELL, ELMOD2, ELOC, EML1, ENAH, ENSA, ENY2, EPB41L5, ERAP2, ERGIC1, EXOC5, EXOC6, EXOC7, EXOSC4, EZH2, FAF1, FAM234B, FAU, FBLL1, FBLN1, FBXL12, FBXO11, FBXO30, FCGRT, FERMT3, FGB, FHL3, FIBP, FIS1, FKBP14, FLYWCH2, FNTB, FOXK2, FTO, FXN, GABARAP, GALNT16, GAN, GAPDH, GCC1, GCLC, GDPGP1, GFUS, GJC1, GK5, GLOD4, GLRX, GLRX2, GMPR2, GNB4, GNG10, GNS, GOLGA5, GPAA1, GPATCH1, GSDME, GSPT1, GTF2F1, GTF3C6, GUSB, GYG1, H1-2, H2BC12, HACD1, HACD2, HAT1, HBA1, HDHD3, HEATR6, HEBP2, HEXIM1, HIKESHI, HINT3, HMGB1, HMGN5, HPRT1, HSCB, HSDL1, HSF1, HSPA13, HSPA14, HSPA6, HTT, IFNAR1, IFNAR2, IFNGR1, IKBIP, IL10RB, INO80, INPP5B, INPP5K, IPO9, IRF2BP1, ITGA2, ITGAE, ITPRIP, JAGN1, JPT1, KANK2, KANSL3, KAT2A, KCMF1, KCTD18, KDM2A, KDM6A, KGD4, KIAA1671, KIN, KNSTRN, KNTC1, KRT1, KRT10, KRT5, KRT6B, KRT9, KTI12, LATS1, LDHAL6B, LIG1, LMBR1L, LMNB1, LRCH3, LRFN1, LRPAP1, LRRC1, LSM14B, LSM2, LSM7, LZTFL1, MAPK7, MAPRE1, MARK3, MAU2, MAZ, MBNL1, MBOAT2, MCUB, MCUR1, MEAK7, MED22, MED28, MED30, MED4, MED9, METTL1, MFAP3, MIB1, MICOS13, MIEF1, MIEN1, MIF, MIGA2, MIS12, MKLN1, MKRN1, MLLT1, MLX, MPZ, MRGBP, MRPS11, MRPS15, MRPS25, MSL1, MSRA, MSRB3, MT-ATP8, MT-ND2, MT-ND5, MT1E, MTMR14, MUC15, MUS81, MVD, MYH14, MYL6, MYL6B, MYO1D, NAGK, NAP1L1, NAP1L4, NBEA, NCOA3, NDFIP2, NDUFA13, NDUFS3, NDUFS4, NEDD8, NEUROD1, NIPSNAP3A, NQO2, NRDC, NUB1, NUDC, NUDT15, NUDT5, NUP58, NUTF2, NXT1, OBSL1, OFD1, OGFOD3, OGFR, OMA1, ORC3, OSBPL6, OSBPL9, OTUD4, P3H4, PAIP1, PALM, PARD6B, PARVB, PAWR, PBDC1, PCMT1, PCNP, PDCD5, PDCD6, PDLIM2, PDRG1, PEBP1, PEDS1, PGAM1, PGLS, PGP, PGRMC1, PHF10, PHKB, PIP4K2B, PISD, PITPNA, PKD2, PKMYT1, PKN3, PLA2G2D, PLOD2, PNO1, POGLUT1, POLB, POLE4, POLG, POLR1G, POLR2E, POLR2I, POMT2, PPHLN1, PPIH, PPP1R2, PPP2R2A, PRAF2, PRKCI, PRMT9, PSMA1, PSMA7, PSME1, PSME2, PSMF1, PSMG1, PSPH, PTCD2, PVR, PYCR3, QTRT2, RAB10, RAB17, RAB9A, RAD23B, RAI14, RAN, RANBP1, RAPH1, RBPMS2, RCN2, RCOR2, RELL1, RELT, RETSAT, RFX5, RGP1, RGS10, RHOBTB3, RICTOR, RILP, RMP64, RNASEH2C, RNF114, RNF121, RNF25, RNF31, ROMO1, RPL14, RPL15, RPL18, RPL24, RPL26, RPL31, RPL39, RPLP1, RPLP2, RPP25, RPRD1B, RPS10, RPS18, RPS24, RPS8, RPUSD2, RPUSD3, RSU1, RWDD2B, RWDD4, S100A13, SAAL1, SAMD1, SAMD4B, SAP130, SARS2, SCAF1, SEC61G, SELENOM, SELENOT, SENP2, SENP5, SEPTIN2, SEPTIN5, SERPINB7, SERPINE2, SET, SETD1A, SETX, SF3B4, SF3B5, SFXN2, SGF29, SIDT2, SIPA1, SIRT3, SKA3, SLC20A2, SLC25A19, SLC25A32, SLC25A39, SLC25A52, SLC29A2, SLC2A6, SLC35B1, SLC35E1, SLC39A14, SLC4A7, SLC71A1, SLC9B2, SMARCD1, SMG8, SNAPIN, SNRPA1, SNRPB2, SNRPC, SNU13, SNX16, SORD, SORT1, SPAG1, SPAG7, SPATS2, SPC24, SPCS1, SPCS2, SRD5A3, SREBF1, SRM, SRSF3, ST6GALNAC4, STK38L, STMN1, STXBP5, SUDS3, SUGT1, SUMO1, SUZ12, SYNE1, TACC2, TAF15, TAF5, TEAD1, TEFM, TFB1M, THADA, THBS1, THOC3, TJP2, TKT, TLN2, TLR3, TM4SF1, TMA16, TMED3, TMEM120B, TMEM132A, TMEM138, TMEM171, TMEM181, TMEM41B, TMEM50A, TMEM68, TMEM87A, TMEM94, TMLHE, TOMM22, TOPBP1, TOR1AIP2, TP53I3, TPM3, TPRKB, TPT1, TRAFD1, TRAPPC12, TRAPPC6B, TRAPPC9, TRIM14, TRIML2, TRIP4, TRIT1, TSC2, TTC39A, TTC9C, TTI1, TUBA4B, TUBB4B, TUBGCP5, TXNDC15, UBA3, UBA5, UBE2G2, UBE2L3, UBE2N, UBE2V2, UBE2Z, UCK2, UFD1, ULBP1, UPF2, UPF3B, UQCC5, USP14, USP15, USP25, USP33, USP4, UTP11, UTP25, UXS1, VARS2, VPS37B, VPS39, VPS4B, VPS50, VTI1B, WDR54, WIPI2, XPO4, XPO6, XRRA1, XYLB, YEATS2, YIF1B, YJU2, YWHAB, YY2, ZBTB40, ZBTB7B, ZC3H7B, ZFAND6, ZFYVE26, ZGPAT, ZMYM4, ZNF184, ZNF292, ZNF318, ZNF574, ZNF592, ZNF629, ZNF689, ZSWIM8
